Gene lists read by software from the paper's tables and supplementary files (Rummagene). Names were converted to human gene symbols, whatever the organism studied; row order is not kept.

Genes (85): ACTB APCS C3 CASP1 CCL2 CCL5 CCR4 CCR5 CCR6 CCR8 CD14 CD4 CD40 CD40LG CD80 CD86 CD8A CRP CSF2 CXCL10 CXCL8 CXCR3 FAS FASLG FOXP3 GAPDH GATA3 HPRT1 ICAM1 IFNAR1 IFNB1 IFNG IFNGR1 IL10 IL13 IL15 IL17A IL18 IL1A IL1B IL1R1 IL2 IL23A IL4 IL6 IRAK1 IRF3 IRF7 ITGAM JAK2 LY96 LYZ MAPK1 MAPK3 MBL2 MPO MX1 MYD88 NFKB1 NFKBIA NLRP3 NOD2 RIGI RORC SLC11A1 STAT1 STAT3 STAT4 STAT6 TBP TBX21 TICAM1 TLR1 TLR2 TLR3 TLR4 TLR5 TLR6 TLR7 TLR8 TLR9 TNF TRAF6 TYK2 YWHAZ
Column: txaa226_suppl_supplementary_table_2.xlsx-Fold_Change-Unnamed_1
Caption: was altered on day 0 (FC < 1.2 or > 0.83; P > 0.05; **Supplementary Table S2**)  Click here for additional data file

Genes (80): APCS C3 CASP1 CCL2 CCL5 CCR4 CCR5 CCR6 CCR8 CD14 CD4 CD40 CD40LG CD80 CD86 CD8A CRP CSF2 CXCL10 CXCL8 CXCR3 FAS FASLG FOXP3 GATA3 ICAM1 IFNAR1 IFNB1 IFNG IFNGR1 IL10 IL13 IL15 IL17A IL18 IL1A IL1B IL1R1 IL2 IL23A IL4 IL6 IRAK1 IRF3 IRF7 ITGAM JAK2 LY96 LYZ MAPK1 MAPK3 MBL2 MPO MX1 MYD88 NFKB1 NFKBIA NLRP3 NOD2 RIGI RORC SLC11A1 STAT1 STAT3 STAT4 STAT6 TBX21 TICAM1 TLR1 TLR2 TLR3 TLR4 TLR5 TLR6 TLR7 TLR8 TLR9 TNF TRAF6 TYK2
Column: txaa226_suppl_supplementary_table_1.xlsx-Sheet1-Unnamed_1
Caption: 96-well plate PCR array. The PCR array contained 84 adaptive and innate immune-related genes (**Supplementary Table S1**)  Click here for additional data file

Genes (5): CCR5 CXCR3 MYD88 TBX21 TLR2
Column: txaa226.nxml--Gene_symbol
Caption: Table S2, whereas a total of five genes were differentially expressed on day 42 (**Table 4**)  Effects of a blend of glucan and mannan on whole-blood immune gene expression in beef steers on day 42 of the receiving periodCCR5CXCR3MYD88TBX21TLR2

Paper: PMC7846145
